Source: Rummagene, which extracts columns of genes from supplementary tables. Genes are given as human symbols even where the study used another organism, and not in the table's order.

Genes (2069): A1CF A2M A2ML1 AANAT AAR2 AASDH ABCA10 ABCA13 ABCA4 ABCA6 ABCA7 ABCC6 ABCF2 ABHD15 ABL2 ACACA ACAT1 ACCSL ACHE ACIN1 ACOT4 ACP4 ACSBG1 ACSS3 ACTL7A ACTR5 ACTR8 ADAM17 ADAM19 ADAM20 ADAM32 ADAM7 ADAM9 ADAMTS10 ADAMTS12 ADAMTS14 ADAMTS8 ADAMTSL2 ADAMTSL3 ADCY3 ADCY6 ADCY8 ADCY9 ADCYAP1R1 ADGB ADGRB1 ADGRB2 ADGRD1 ADGRE3 ADGRF4 ADGRF5 ADGRG4 ADGRL2 ADGRV1 ADH4 ADNP AEBP1 AFDN AGAP9 AGMO AGPS AGRN AHCTF1 AHDC1 AHNAK2 AK1 AK9 AKAP1 AKAP12 AKAP6 AKAP8L AKAP9 AKR1B1 ALDH1L1 ALDH3A1 ALDH3A2 ALDH8A1 ALKAL1 ALKBH7 ALMS1 ALOX12B ALPK2 AMBRA1 AMER3 AMOTL1 ANGEL1 ANK2 ANKAR ANKEF1 ANKFN1 ANKLE2 ANKRD11 ANKRD12 ANKRD17 ANKRD2 ANKRD24 ANKRD30B ANKRD31 ANKRD35 ANKRD36 ANKRD6 ANO1 ANO6 ANO9 ANOS1 ANP32B ANPEP ANTXR2 ANXA5 AP1B1 AP1G2 AP2A1 AP3D1 AP4E1 APBB2 APC2 APCDD1 APMAP APOA1 AQP6 ARAP2 ARAP3 ARC ARHGAP10 ARHGAP22 ARHGAP27 ARHGAP30 ARHGAP42 ARHGAP45 ARHGEF10L ARHGEF16 ARID1A ARID2 ARK2N ARL14EPL ARMC5 ARMC9 ARRDC4 ARVCF ARX ASH1L ASIC1 ASPM ATAD2 ATG4B ATG7 ATG9B ATM ATP10B ATP13A3 ATP2B3 ATP4A ATP5PD ATP7B ATP8A2 ATP8B4 ATP9B ATR ATRAID ATRNL1 ATRX ATXN1 ATXN7L3 AURKB AUTS2 AVL9 AVPR2 AWAT2 B3GALT5 B3GNT5 B3GNT7 B9D1 BACC1 BARHL2 BAZ2A BAZ2B BBC3 BBS9 BCAN BCL6 BCL9L BCOR BCORL1 BEND3 BEST1 BICC1 BICD1 BKGD BLM BMP2K BMP8B BMPR2 BNIP5 BOP1 BPIFB1 BRCA1 BRD8 BRDT BRF1 BRWD3 BSCL2 BSG BTBD3 BTBD8 BTBD9 BTNL2 BUD13 C11orf24 C19orf18 C19orf33 C1QA C1orf94 C2CD3 C2orf68 C2orf69 C2orf78 C3 C3AR1 C3orf70 C5 C5orf34 C6orf132 C9orf72 CA6 CACNA1B CACNA1C CACNA1E CACNA1G CACNA1H CACNA2D4 CACNB2 CACNG5 CALCR CALD1 CAMK2D CARD14 CASK CASKIN2 CASP10 CASR CATSPER1 CBFA2T3 CBLB CBLC CBLL2 CC2D2A CCAR1 CCDC138 CCDC141 CCDC144A CCDC150 CCDC170 CCDC171 CCDC174 CCDC191 CCDC28B CCDC47 CCDC66 CCDC82 CCDC88A CCDC92 CCKBR CCL4L2 CCN1 CCN4 CCNB1 CCNC CCNE2 CCNF CCNI CCNT1 CCNYL1 CCT8L2 CD19 CD1B CD1C CD248 CD274 CD300LB CD37 CD86 CDAN1 CDC16 CDC20 CDC25C CDCA7 CDCP1 CDH11 CDH16 CDH23 CDHR3 CDK14 CDK16 CDK18 CDK20 CDK5R1 CDRT15 CDSN CEBPD CEBPE CEBPZOS CECR2 CEL CELF1 CELSR2 CEMIP CENPL CENPO CEP250 CEP290 CEP350 CEP55 CEP57 CERS3 CETN1 CFAP20DC CFAP36 CFAP44 CFAP52 CFAP54 CFAP65 CFAP74 CFP CGNL1 CHAF1B CHAMP1 CHAT CHD1L CHD6 CHD8 CHERP CHID1 CHMP1B CHRDL1 CHRFAM7A CHRM3 CHRM5 CHRNB4 CHRNG CHST15 CIITA CLASP2 CLCA2 CLCN7 CLEC16A CLEC1B CLIC5 CLIC6 CLK3 CLMN CLTCL1 CLUH CMTM1 CNBD1 CNGA2 CNGB1 CNNM1 CNOT10 CNOT12 CNOT3 CNTNAP1 CNTNAP3B CNTRL COA1 COL12A1 COL13A1 COL15A1 COL16A1 COL21A1 COL24A1 COL4A2 COL4A3 COL4A4 COL4A5 COL4A6 COL5A1 COL6A6 COL7A1 COLEC12 COPS2 COPZ2 CPAMD8 CR1L CRACD CRACDL CREB3 CRIM1 CRTC2 CRY2 CRYZL1 CSDE1 CSMD1 CSMD2 CSMD3 CSPP1 CSTF2T CTAGE1 CTBP1 CTBS CTCF CTDNEP1 CTNNA1 CTNNA2 CTNNA3 CTNNB1 CTRL CTU2 CUBN CWC22 CYB5D1 CYB5D2 CYFIP1 CYLD CYP11B1 CYP11B2 CYP27B1 CYP27C1 CYP2B6 CYP4F22 CYP51A1 DAAM1 DAB2 DAG1 DBH DBNDD2 DBP DBX2 DCAF4 DCAF4L2 DCHS2 DCLK2 DCLRE1C DCTN1 DCTN2 DCUN1D2 DDN DDX20 DDX27 DDX39A DDX3X DDX46 DDX49 DDX6 DEF6 DENND1A DENND1B DENND3 DENND4A DEPDC5 DERL1 DESI2 DGKA DHPS DHRS11 DHRS4 DHRS7C DHX40 DIAPH2 DIAPH3 DICER1 DIP2C DLC1 DLGAP1 DLL3 DMD DMWD DMXL1 DNAAF9 DNAH1 DNAH17 DNAH3 DNAH8 DNAH9 DNAI2 DNAI7 DNAJB5 DNAJC13 DNAJC14 DNAJC16 DNMT3A DNPEP DOCK1 DOCK10 DOCK4 DOCK7 DOCK8 DOK3 DOK4 DPF1 DPM2 DPP4 DPY19L2 DPYSL4 DRC11 DRC12 DRP2 DSC2 DSCAM DSCAML1 DSG2 DSP DST DTL DTX1 DUOX1 DUSP10 DUSP18 DYNC2H1 DYSF DZANK1 DZIP3 EAPP EBF4 ECEL1 ECH1 ECHDC3 ECT2L EDC4 EDNRB EDRF1 EEF1G EFCAB5 EFEMP2 EFHB EFNB1 EFNB3 EFR3A EFR3B EIF2A EIF2B4 EIF2S3 EIF3A EIF3B EIF3F EIF3L EIF5B ELAC2 ELANE ELF3 ELMO1 ELOF1 ELOVL5 ELOVL7 ELP3 EMCN EMD EMILIN1 EMILIN3 EML4 EML6 ENAM ENDOG ENGASE ENPEP ENPP1 ENTPD1 ENTPD3 EPAS1 EPB41L1 EPB41L5 EPG5 EPHA3 EPHB2 EPHB4 EPPK1 ERCC1 ERI1 ERICH6 ERN1 ESD ESR1 ESS2 ESYT3 ETV3L EVX2 EXD1 EXOC6B EXOSC5 EYS F11 F13A1 F13B F2R F2RL2 F5 F7 F8 FAM124B FAM135B FAM13A FAM163B FAM186A FAM217A FANCD2 FANCL FANK1 FASTKD3 FAT3 FAT4 FBF1 FBN2 FBXL19 FBXO15 FBXO17 FBXO22 FBXO45 FBXO46 FBXW7 FCGBP FCHSD1 FCN3 FDXR FEM1A FER FERMT3 FETUB FEZ2 FFAR4 FGF19 FGFR1 FHIP2A FHOD3 FIGN FITM1 FIZ1 FKBP15 FLAD1 FLII FLNA FLNC FLRT3 FLYWCH1 FMN1 FMNL1 FN1 FOXL1 FOXN2 FOXO4 FOXP2 FPR1 FRAS1 FRAT2 FREM2 FREM3 FRG2C FRMD1 FRMD4B FRMD7 FRMPD1 FRY FSCN3 FSIP2 FSTL1 FSTL5 FTSJ1 FUT5 FUZ FZD10 G3BP1 G6PD GAB2 GAB4 GABRA5 GABRP GAL3ST3 GALK1 GALNT13 GALNT2 GAS2L1 GAS2L2 GATB GBE1 GBF1 GBP4 GCDH GCFC2 GCKR GCLC GCN1 GCNA GDAP1 GDI1 GDPD2 GEMIN4 GEMIN6 GFI1B GGA1 GGA2 GGA3 GH2 GID8 GINS2 GIP GIPC2 GIPC3 GJB1 GJB3 GJC1 GLA GLB1L2 GLI3 GLIS3 GLP1R GLUD2 GLYCTK GNAS GNAZ GNL3L GNPAT GOLGA3 GOLGA6A GOLGB1 GOLPH3 GON4L GORAB GOSR2 GOT1L1 GPNMB GPR108 GPR146 GPR161 GPR22 GPR37 GPR50 GPRIN1 GRAMD2B GRIK1 GRIN2A GRIN2B GRIN2D GRIP1 GRIPAP1 GRK3 GRM7 GRTP1 GSE1 GSR GSTA5 GSTT1 GSX2 GTF2I GTF2IRD1 GTF3C4 GUCA1B GUCY2F H1-3 H2AC7 H2BW1 HAPLN4 HARS2 HCAR3 HCCS HCFC2 HDAC2 HDAC4 HDX HEATR5B HEATR6 HECW1 HELZ HELZ2 HEPHL1 HERC3 HERC5 HES3 HEXD HEY1 HGF HIC2 HID1 HINT1 HIPK1 HIPK4 HIRIP3 HIVEP1 HIVEP2 HIVEP3 HK1 HK3 HMGB4 HMGCR HMGXB4 HNRNPCL1 HOMER2 HOOK3 HOXA3 HPS3 HPS5 HRNR HS3ST3B1 HS3ST5 HSD17B4 HSD17B7 HSDL1 HSPA12A HSPA6 HTR1D HTR3C HTRA4 HTT HUWE1 HYOU1 IARS2 IDE IDI2 IDO2 IFIT1B IFNA5 IFNG IFRD1 IFT54 IFT88 IGDCC4 IGF1R IGFN1 IGLON5 IGSF3 IKBKE IKZF3 IL10RA IL1RAP IL1RAPL1 IL20RA IL27 IL37 IL7R ING2 INHBC INHBE INPP4A INPP5F INPP5J INSM1 INSR INTS1 INTS3 INVS IQCE IQCJ IQGAP1 IQSEC3 IQUB IRAG2 IRAK1BP1 IRS1 IRS2 IRS4 ISL1 ISOC1 ITGA10 ITGA11 ITGAE ITGAM ITGAV ITGB3 ITIH1 ITPKA ITPR1 ITPR2 ITPR3 ITPRID1 ITPRIP ITPRIPL1 IWS1 IYD IZUMO1 JAG1 JAG2 JAGN1 JAKMIP1 JARID2 JCAD JMY KALRN KBTBD4 KCNAB1 KCNC3 KCNC4 KCNG4 KCNH2 KCNH8 KCNJ16 KCNK13 KCNMA1 KCNN1 KCNT1 KCNT2 KCP KCTD14 KDELR2 KDM2A KDM3B KDM5B KHK KIAA0586 KIAA1191 KIAA1549 KIAA1671 KIDINS220 KIF14 KIF15 KIF1A KIF21B KIF23 KIF2A KIF5B KIF6 KIF7 KIRREL1 KITLG KLC1 KLC2 KLHL10 KLHL4 KLK3 KLRC3 KLRF1 KMO KMT2A KMT2B KMT2C KMT2D KMT2E KMT5B KNTC1 KPNA3 KPNA4 KPNB1 KPRP KRABD3 KRT23 KRT26 KRT72 KRT73 KRT77 KRT83 KRTAP4-6 KSR2 KYNU L2HGDH L3MBTL1 L3MBTL2 LAGE3 LAMA2 LAMA3 LAMB1 LARGE1 LATS1 LCOR LCORL LCP1 LCTL LDB3 LEMD3 LEO1 LGALS14 LGALS3 LGALS3BP LHX3 LIFR LIG4 LILRA1 LILRB4 LIMK1 LINGO2 LIPG LMOD1 LNPEP LOX LOXL1 LPAR6 LPO LRAT LRBA LRFN4 LRP1B LRP2 LRPPRC LRRC37B LRRC4 LRRC57 LRRC61 LRRK1 LRRK2 LRRTM3 LRTM3 LST1 LTB4R LTBP1 LTF LUZP1 LVRN LY6G5C LYST MAB21L4 MACF1 MAGEA12 MAGEA6 MAGEB16 MAGED1 MAGI1 MAMDC2 MAMDC4 MAN2A1 MAN2A2 MAN2C1 MAOB MAP1A MAP1B MAP1S MAP3K1 MAP3K12 MAP3K15 MAP3K19 MAP3K4 MAP4K4 MARK1 MARK4 MARVELD3 MASP1 MAST2 MAST3 MAU2 MBD5 MBIP MBNL3 MCCC2 MCF2L2 MCM10 MCM8 MCM9 MCPH1 MDN1 ME3 MED1 MED13L MED14 MED18 MEGF8 MEI1 METTL1 METTL18 METTL22 METTL25B MFAP5 MFSD1 MFSD2A MFSD6L MGA MGAM MIB1 MICA MICAL3 MICALL2 MILR1 MIMS2 MIP MIPEP MKKS MKS1 MLF2 MLKL MLLT10 MLLT6 MLYCD MMEL1 MMGT1 MMP19 MMP2 MMP21 MMP26 MMP27 MMP8 MMS19 MNT MOB3A MOCOS MOGAT3 MOSPD2 MPDZ MPHOSPH9 MPI MPP7 MRE11 MRPL23 MRPL35 MRPL4 MRPS26 MRTO4 MS4A12 MS4A13 MST1 MTA3 MTARC1 MTCL1 MTFMT MTIF3 MTMR11 MTMR4 MTOR MTR MTSS1 MTUS1 MTX1 MUC12 MUC16 MUC17 MUC20 MUC22 MUC3A MUC4 MUC5AC MUC5B MXRA5 MYBBP1A MYBPC3 MYCBP2 MYCN MYH1 MYH11 MYH3 MYH4 MYH9 MYLK3 MYO15A MYO15B MYO16 MYO1C MYO1E MYO6 MYO7B MYOF MYOM2 MZF1 NAB1 NALCN NARS1 NAT8 NATD1 NAV1 NAV2 NBEAL1 NBEAL2 NBPF10 NBPF19 NCK1 NCKAP1L NDST3 NDST4 NDUFAF4 NDUFAF7 NDUFB5 NDUFS1 NEB NECAB2 NECAP2 NEDD4L NEFL NEFM NEK10 NES NEURL1 NEURL4 NFAT5 NFATC3 NFATC4 NHERF2 NHSL2 NID2 NIM1K NIN NINJ2 NINL NISCH NKIRAS2 NLGN4Y NLRP11 NLRP12 NLRP2 NLRP4 NLRP6 NLRP8 NME9 NMRK2 NOC3L NOD2 NOL11 NOP2 NOS1 NOSTRIN NOTCH4 NOX4 NOXA1 NOXRED1 NPAS2 NPHP3 NPLOC4 NPM1 NPTXR NPY4R NR0B1 NR1D1 NR1H4 NR5A2 NRAP NRBP1 NRCAM NRIP3 NRK NRP1 NRROS NRXN2 NSD2 NSD3 NSL1 NT5C3A NTN1 NUAK2 NUBP1 NUP188 NUP210 NUP88 NUP98 NYAP2 NYNRIN OBSCN OC90 OCM ODAD1 OFD1 OGFR OLFM4 OLFML2A OMD OPLAH OPN4 OR10G3 OR10K1 OR12D1 OR1L4 OR1S1 OR1S2 OR2A14 OR2A7 OR2H2 OR2L2 OR2M3 OR2M7 OR2V2 OR3A3 OR4A5 OR4C3 OR4K1 OR4K15 OR4K2 OR4K5 OR4N2 OR4X2 OR52R1 OR5H6 OR7A5 OR7G3 OR8A1 OR8B8 OR9G9 OR9Q1 OR9Q2 OSBPL10 OSMR OTOF OTOG OTOGL OTOL1 OTUB2 OTUD5 OVCH1 OXA1L OXER1 OXTR P2RX5 P3H1 PABPC4L PABPN1L PACRG PACS2 PAF1 PAFAH1B1 PALM3 PAPPA PAPPA2 PARD6G PARG PARP8 PASK PATE3 PATL1 PBRM1 PCARE PCDH1 PCDH11X PCDH19 PCDHA12 PCDHA5 PCDHA6 PCDHA7 PCDHAC1 PCDHB10 PCDHB2 PCDHB4 PCDHB8 PCDHGA2 PCDHGC3 PCGF3 PCK2 PCLO PCM1 PCNT PCNX2 PCOLCE PCSK1 PCSK5 PCYT1B PDCD7 PDE10A PDE4DIP PDE5A PDE6B PDE8B PDE9A PDGFRB PDK4 PDLIM1 PDPR PER2 PEX5 PFKL PGAM4 PGAP1 PGGT1B PGM2L1 PHF24 PHF3 PIANP PIF1 PIGO PIGR PIK3CA PIK3CD PIK3CG PIP4P1 PIP5K1C PITPNM2 PIWIL4 PKD1L1 PKD1L2 PKHD1 PKHD1L1 PKP2 PKP4 PLAG1 PLCB1 PLCB3 PLCB4 PLCG1 PLCG2 PLD2 PLD5 PLEKHG1 PLEKHG3 PLEKHH2 PLET1 PLP1 PLPP4 PLPPR5 PLXNA1 PLXNA2 PLXNA4 PLXND1 PM20D1 PML PNCK PNISR PNLIPRP1 PNO1 POGLUT3 POGZ POLQ POLR1B POLR1F POLR2B POLR3D POTEH POTEM POU3F3 PPARGC1A PPARGC1B PPEF2 PPIL2 PPM1B PPP1R13B PPP1R1A PPP1R2 PPP1R2B PPP1R3E PPP1R9A PPP2R1A PPP2R2C PPRC1 PRAMEF1 PRAMEF10 PRAMEF11 PRDM1 PRDM14 PRDM15 PRDM4 PRG4 PRKAG2 PRKDC PRKX PRMT3 PROS1 PRPF19 PRPF31 PRPF4 PRPH PRR12 PRR27 PRRC2C PRSS56 PSG2 PSMD2 PSMD5 PSME4 PTBP1 PTBP3 PTCH1 PTH2R PTK7 PTPN13 PTPN7 PTPRB PTPRF PTPRJ PTPRO PTPRS PUDP QKI R3HCC1L R3HDML RAB19 RAB3GAP2 RABGGTA RABL6 RAD51AP1 RAE1 RAI1 RAI14 RAMP1 RAPGEF1 RAPGEF2 RAPGEF6 RAPH1 RASA1 RASGRF2 RB1CC1 RBAK RBM25 RBM33 RBMXL3 RBP1 RBP3 RC3H2 RCOR2 RCSD1 RDH12 RECK RELCH REPS2 RFC1 RFC5 RFLNA RFPL3 RFPL4AL1 RFTN2 RFX3 RFX7 RGL2 RGL3 RGS22 RGS3 RGS8 RHBDD1 RHBDL1 RHOBTB1 RHOF RICTOR RIF1 RIMS1 RIMS2 RINL RIOX2 RIPOR2 RIPOR3 RLIM RNF123 RNF148 RNF168 RNF20 RNF39 RNF8 RNGTT ROBO1 ROM1 ROS1 RP1 RP2 RPA4 RPH3A RPL34 RPN1 RPP14 RPRD2 RPRM RPS19 RPS23 RPS6KA2 RPS6KA4 RPS6KA5 RPSA RREB1 RRP9 RSF1 RTEL1 RTL3 RTL5 RTP2 RUNDC1 RUNX1 RUNX2 RYR2 SALL1 SALL3 SALL4 SAMD9 SARNP SART1 SASH1 SBK1 SCARB1 SCARF1 SCG2 SCMH1 SCN1B SCN9A SCNN1B SCRIB SCUBE2 SDK1 SEC16A SEC23IP SECISBP2 SEL1L2 SELENBP1 SEMA3A SEMA3D SEMA6B SEMG1 SEPTIN1 SEPTIN8 SERP2 SERPINB4 SERPING1 SETD1A SETD2 SETD5 SETX SF3B1 SF3B2 SFRP4 SFXN4 SGCZ SGO2 SGSM3 SH3BGRL3 SH3PXD2A SHCBP1L SHOX2 SHROOM2 SHTN1 SIAH3 SIDT2 SIM1 SIN3B SIPA1L1 SIRT2 SIRT4 SKA3 SLAMF6 SLC10A6 SLC11A1 SLC12A3 SLC12A4 SLC13A1 SLC14A1 SLC1A7 SLC22A12 SLC22A16 SLC23A2 SLC25A10 SLC25A14 SLC25A46 SLC26A4 SLC26A9 SLC27A1 SLC2A10 SLC30A10 SLC35B3 SLC35G3 SLC35G6 SLC38A10 SLC38A6 SLC39A4 SLC39A6 SLC41A3 SLC44A1 SLC48A1 SLC49A3 SLC4A8 SLC5A4 SLC60A1 SLC6A13 SLC6A14 SLC6A18 SLC7A2 SLC7A4 SLC8A3 SLC9A1 SLFN11 SLFN5 SLIT2 SLITRK1 SLITRK6 SMARCA4 SMARCA5 SMC1A SMC1B SMC3 SMC6 SMG1 SMLR1 SMO SMPD2 SMTNL2 SMURF2 SMYD2 SMYD4 SND1 SNF8 SNRNP200 SNRNP48 SNW1 SNX2 SNX31 SNX32 SOAT1 SOAT2 SORBS1 SORD SORL1 SOX4 SP100 SP3 SP9 SPAG17 SPANXN2 SPATA25 SPATA31A6 SPATA31C1 SPATA31C2 SPATA31E1 SPATA31F1 SPATS2L SPECC1L SPEN SPHK1 SPINK6 SPNS1 SPON2 SPP1 SPPL2B SPRED3 SPTAN1 SPTBN2 SPTBN4 SPTBN5 SRBD1 SRCIN1 SRD5A2 SRGAP1 SRP14 SRP9 SRPK2 SRPRA SRPX2 SRRM2 ST3GAL6 STAB1 STAG3 STARD9 STK10 STK17B STOML3 STRAP STS STX2 STX4 SUFU SUGP1 SUGP2 SULT1A1 SUN1 SUOX SUV39H1 SV2A SVEP1 SYN3 SYNE1 SYNJ2 SYNPO2 SYT10 SYT16 SZT2 TAAR1 TAF1L TAGLN3 TANC1 TANC2 TAOK2 TAOK3 TAPT1 TAS2R10 TASL TATDN2 TATDN3 TBC1D23 TBC1D8 TBC1D8B TBC1D9B TBCD TBR1 TBX2 TBX21 TBX22 TBX4 TBXT TCEA3 TCERG1 TCF20 TCF7L1 TCHH TCHHL1 TCHP TCP11L1 TCTN3 TDRD15 TDRD6 TDRD9 TDRKH TECRL TECTA TEK TEKTL1 TELO2 TENM1 TENM2 TENM3 TENM4 TERF2 TERF2IP TERT TEX14 TEX19 TEX2 TEX30 TFAP2C TFAP4 TFB1M TFF2 TG TGFA TGM2 THBS4 THRB THSD1 TICRR TIPE3 TIRAP TKTL2 TLE3 TLR4 TLR6 TLR8 TM2D1 TM9SF3 TMBIM6 TMC2 TMC7 TMCC1 TMCO1 TMCO2 TMEM106C TMEM120A TMEM121B TMEM132A TMEM132E TMEM150C TMEM201 TMEM210 TMEM239 TMEM240 TMEM60 TMEM80 TMEM87A TMEM87B TMEM94 TMIE TMPRSS11F TMPRSS15 TNC TNFAIP8 TNFRSF19 TNKS TNN TNPO3 TOM1L1 TONSL TOPBP1 TP53 TP63 TPH1 TPRN TPTE TRA2A TRABD2A TRAF1 TRAFD1 TRAIP TRERF1 TRIM10 TRIM15 TRIM17 TRIM2 TRIM21 TRIM28 TRIM36 TRIM41 TRIM55 TRIM65 TRIM66 TRIP10 TRO TRPC7 TRPM4 TRPM5 TRPM6 TRPV2 TRPV5 TSC1 TSC2 TSPYL2 TSSK3 TSTD2 TTBK2 TTC21B TTC22 TTC28 TTC38 TTC39A TTC7B TTI1 TTI2 TTK TTLL12 TTN TUBA4A TUBGCP3 TUSC3 TWF1 TXK TXNDC2 TXNRD2 TYK2 TYMP TYRP1 U2AF2 UBA1 UBA7 UBASH3A UBE2G2 UBE3C UBE4A UBQLN4 UBR2 UCHL3 UCP1 UFSP1 UGT1A9 UHRF2 ULBP3 UNC13B UNC93B1 URB1 USB1 USH2A USHBP1 USP16 USP19 USP2 USP24 USP25 USP28 USP34 USP40 USP42 USP54 USP8 UTP20 UTRN VCAN VCPIP1 VEGFA VGLL1 VNN1 VPS13B VPS13D VPS18 VPS35 VPS37A VPS50 VRK3 VSIG10 VSX2 VWDE WAC WAPL WASHC2A WASHC4 WASHC5 WDR36 WDR37 WDR5 WDR55 WDR64 WDR75 WDR86 WDR97 WFDC3 WNK2 WNT2 WRNIP1 WSB1 WSCD2 XIRP1 XIRP2 XPC XPNPEP2 XPO7 XPOT XRCC5 XYLB XYLT1 YY1 ZBED1 ZBED11 ZBED4 ZBTB10 ZBTB17 ZBTB40 ZC3H18 ZC3H4 ZC3HAV1 ZC3HC1 ZDBF2 ZDHHC21 ZDHHC9 ZFC3H1 ZFHX3 ZFP28 ZFP37 ZFR2 ZIC1 ZIC5 ZIK1 ZIM3 ZKSCAN3 ZMIZ1 ZNF106 ZNF112 ZNF132 ZNF165 ZNF184 ZNF208 ZNF212 ZNF214 ZNF22 ZNF225 ZNF260 ZNF287 ZNF3 ZNF304 ZNF322 ZNF33B ZNF343 ZNF407 ZNF408 ZNF418 ZNF432 ZNF44 ZNF443 ZNF462 ZNF469 ZNF488 ZNF503 ZNF518B ZNF527 ZNF530 ZNF560 ZNF568 ZNF573 ZNF575 ZNF585A ZNF585B ZNF587 ZNF609 ZNF624 ZNF626 ZNF648 ZNF649 ZNF653 ZNF658 ZNF667 ZNF674 ZNF676 ZNF683 ZNF684 ZNF700 ZNF701 ZNF711 ZNF74 ZNF77 ZNF774 ZNF778 ZNF780B ZNF786 ZNF79 ZNF791 ZNF792 ZNF827 ZNF836 ZNF853 ZRANB3 ZRSR2 ZSCAN22 ZSWIM4 ZSWIM6 ZSWIM8 ZXDA ZZEF1 ZZZ3
Column: Table_1.XLSX-Somatic_SNVs-Gene_refGene
Caption: to determine the somatic and germline mutations via the Genome Analysis Tool Kit (GATK; **Supplementary Table 1**)  Click here for additional data file

Genes (2057): A1CF A2M A2ML1 AANAT AAR2 AASDH ABCA10 ABCA13 ABCA4 ABCA6 ABCA7 ABCC6 ABCF2 ABHD15 ABL2 ACACA ACAT1 ACCSL ACHE ACIN1 ACOT4 ACP4 ACSBG1 ACSS3 ACTL7A ACTR5 ACTR8 ADAM17 ADAM19 ADAM20 ADAM32 ADAM7 ADAM9 ADAMTS10 ADAMTS12 ADAMTS14 ADAMTS8 ADAMTSL2 ADAMTSL3 ADCY3 ADCY6 ADCY8 ADCY9 ADCYAP1R1 ADGB ADGRB1 ADGRB2 ADGRD1 ADGRE3 ADGRF4 ADGRF5 ADGRG4 ADGRL2 ADGRV1 ADH4 ADNP AEBP1 AFDN AGAP9 AGMO AGPS AGRN AHCTF1 AHDC1 AHNAK2 AK1 AK9 AKAP1 AKAP12 AKAP6 AKAP8L AKAP9 AKR1B1 ALDH1L1 ALDH3A1 ALDH3A2 ALDH8A1 ALKAL1 ALKBH7 ALMS1 ALOX12B ALPK2 AMBRA1 AMER3 AMOTL1 ANGEL1 ANK2 ANKAR ANKEF1 ANKFN1 ANKLE2 ANKRD11 ANKRD12 ANKRD17 ANKRD2 ANKRD24 ANKRD30B ANKRD31 ANKRD35 ANKRD36 ANKRD6 ANO1 ANO6 ANO9 ANOS1 ANP32B ANPEP ANTXR2 ANXA5 AP1B1 AP1G2 AP2A1 AP3D1 AP4E1 APBB2 APC2 APCDD1 APMAP APOA1 AQP6 ARAP2 ARAP3 ARC ARHGAP10 ARHGAP22 ARHGAP27 ARHGAP30 ARHGAP42 ARHGAP45 ARHGEF10L ARHGEF16 ARID1A ARID2 ARK2N ARL14EPL ARMC5 ARMC9 ARRDC4 ARVCF ARX ASH1L ASIC1 ASPM ATAD2 ATG4B ATG7 ATG9B ATM ATP10B ATP13A3 ATP2B3 ATP4A ATP5PD ATP7B ATP8A2 ATP8B4 ATP9B ATR ATRAID ATRNL1 ATRX ATXN1 ATXN7L3 AURKB AUTS2 AVL9 AVPR2 AWAT2 B3GALT5 B3GNT5 B3GNT7 B9D1 BARHL2 BAZ2A BAZ2B BBC3 BBS9 BCAN BCL6 BCL9L BCOR BCORL1 BEND3 BEST1 BICC1 BICD1 BLM BMP2K BMP8B BMPR2 BNIP5 BOP1 BPIFB1 BRCA1 BRD8 BRDT BRF1 BRWD3 BSCL2 BSG BTBD3 BTBD9 BTNL2 BUD13 C11orf24 C19orf18 C19orf33 C1QA C1orf94 C2CD3 C2orf68 C2orf69 C2orf78 C3 C3AR1 C3orf70 C5 C5orf34 C6orf132 C9orf72 CA6 CACNA1B CACNA1C CACNA1E CACNA1G CACNA1H CACNA2D4 CACNB2 CACNG5 CALCR CALD1 CAMK2D CARD14 CASK CASKIN2 CASP10 CASR CATSPER1 CBFA2T3 CBLB CBLC CBLL2 CC2D2A CCAR1 CCDC138 CCDC141 CCDC150 CCDC170 CCDC171 CCDC174 CCDC191 CCDC28B CCDC47 CCDC66 CCDC82 CCDC88A CCDC92 CCKBR CCL4L2 CCN1 CCN4 CCNB1 CCNC CCNE2 CCNF CCNI CCNT1 CCNYL1 CCT8L2 CD19 CD1B CD1C CD248 CD274 CD300LB CD37 CD86 CDAN1 CDC16 CDC20 CDC25C CDCA7 CDCP1 CDH11 CDH16 CDH23 CDHR3 CDK14 CDK16 CDK18 CDK20 CDK5R1 CDRT15 CDSN CEBPD CEBPE CEBPZOS CECR2 CEL CELF1 CELSR2 CEMIP CENPL CENPO CEP250 CEP290 CEP350 CEP55 CEP57 CERS3 CETN1 CFAP20DC CFAP36 CFAP44 CFAP52 CFAP54 CFAP65 CFAP74 CFP CGNL1 CHAF1B CHAMP1 CHAT CHD1L CHD6 CHD8 CHERP CHID1 CHMP1B CHRDL1 CHRFAM7A CHRM3 CHRM5 CHRNB4 CHRNG CHST15 CIITA CLASP2 CLCA2 CLCN7 CLEC16A CLEC1B CLIC5 CLIC6 CLK3 CLMN CLTCL1 CLUH CMTM1 CNBD1 CNGA2 CNGB1 CNNM1 CNOT10 CNOT12 CNOT3 CNTNAP1 CNTNAP3B CNTRL COA1 COL12A1 COL13A1 COL15A1 COL16A1 COL21A1 COL24A1 COL4A2 COL4A3 COL4A4 COL4A5 COL4A6 COL5A1 COL6A6 COL7A1 COLEC12 COPS2 COPZ2 CPAMD8 CR1L CRACD CRACDL CREB3 CRIM1 CRTC2 CRY2 CRYZL1 CSDE1 CSMD1 CSMD2 CSMD3 CSPP1 CSTF2T CTAGE1 CTBP1 CTBS CTCF CTDNEP1 CTNNA1 CTNNA2 CTNNA3 CTNNB1 CTRL CTU2 CUBN CWC22 CYB5D1 CYB5D2 CYFIP1 CYLD CYP11B1 CYP11B2 CYP27B1 CYP27C1 CYP2B6 CYP4F22 CYP51A1 DAAM1 DAB2 DAG1 DBH DBNDD2 DBP DBX2 DCAF4 DCAF4L2 DCHS2 DCLK2 DCLRE1C DCTN1 DCTN2 DCUN1D2 DDN DDX20 DDX27 DDX39A DDX3X DDX46 DDX49 DDX6 DEF6 DENND1A DENND1B DENND3 DENND4A DEPDC5 DERL1 DESI2 DGKA DHPS DHRS11 DHRS4 DHRS7C DHX40 DIAPH2 DIAPH3 DICER1 DIP2C DLC1 DLGAP1 DLL3 DMD DMWD DMXL1 DNAAF9 DNAH1 DNAH17 DNAH3 DNAH8 DNAH9 DNAI2 DNAI7 DNAJB5 DNAJC13 DNAJC16 DNMT3A DNPEP DOCK1 DOCK10 DOCK4 DOCK7 DOCK8 DOK3 DOK4 DPF1 DPM2 DPP4 DPY19L2 DPYSL4 DRC11 DRC12 DRP2 DSC2 DSCAM DSCAML1 DSG2 DSP DST DTL DTX1 DUOX1 DUSP10 DUSP18 DYNC2H1 DYSF DZANK1 DZIP3 EAPP EBF4 ECEL1 ECH1 ECHDC3 ECT2L EDC4 EDNRB EDRF1 EEF1G EFCAB5 EFEMP2 EFHB EFNB1 EFNB3 EFR3A EFR3B EIF2A EIF2B4 EIF2S3 EIF3A EIF3B EIF3F EIF3L EIF5B ELAC2 ELANE ELF3 ELMO1 ELOF1 ELOVL5 ELOVL7 ELP3 EMCN EMD EMILIN1 EMILIN3 EML4 EML6 ENAM ENDOG ENGASE ENPEP ENPP1 ENTPD1 ENTPD3 EPAS1 EPB41L1 EPB41L5 EPG5 EPHA3 EPHB2 EPHB4 EPPK1 ERCC1 ERI1 ERICH6 ERN1 ESD ESR1 ESS2 ESYT3 ETV3L EVX2 EXD1 EXOC6B EXOSC5 EYS F11 F13A1 F13B F2R F2RL2 F5 F7 F8 FAM124B FAM135B FAM13A FAM163B FAM186A FAM217A FANCD2 FANCL FANK1 FASTKD3 FAT3 FAT4 FBF1 FBN2 FBXL19 FBXO15 FBXO17 FBXO22 FBXO45 FBXO46 FBXW7 FCGBP FCHSD1 FCN3 FDXR FEM1A FER FERMT3 FETUB FEZ2 FFAR4 FGF19 FGFR1 FHIP2A FHOD3 FIGN FIZ1 FKBP15 FLAD1 FLII FLNA FLNC FLRT3 FLYWCH1 FMN1 FMNL1 FN1 FOXL1 FOXN2 FOXO4 FOXP2 FPR1 FRAS1 FRAT2 FREM2 FREM3 FRG2C FRMD1 FRMD4B FRMD7 FRMPD1 FRY FSCN3 FSIP2 FSTL1 FSTL5 FTSJ1 FUT5 FUZ FZD10 G3BP1 G6PD GAB2 GAB4 GABRA5 GABRP GAGE2E GAL3ST3 GALK1 GALNT13 GALNT2 GAS2L1 GAS2L2 GATB GBE1 GBF1 GBP4 GCDH GCFC2 GCKR GCLC GCN1 GCNA GDAP1 GDI1 GDPD2 GEMIN4 GEMIN6 GFI1B GGA1 GGA2 GGA3 GH2 GID8 GINS2 GIP GIPC2 GIPC3 GJB1 GJB3 GJC1 GLA GLB1L2 GLI3 GLIS3 GLP1R GLUD2 GLYCTK GNAS GNAZ GNL3L GNPAT GOLGA3 GOLGA6A GOLGA6L1 GOLGB1 GOLPH3 GON4L GORAB GOSR2 GOT1L1 GPNMB GPR108 GPR146 GPR161 GPR22 GPR37 GPR50 GPRIN1 GRAMD2B GRIK1 GRIN2A GRIN2B GRIN2D GRIP1 GRIPAP1 GRK3 GRM7 GRTP1 GSE1 GSR GSTA5 GSTT1 GSX2 GTF2I GTF2IRD1 GTF3C4 GUCA1B GUCY2F H1-3 H2BW1 HAPLN4 HARS2 HCAR3 HCCS HCFC2 HDAC2 HDAC4 HDX HEATR5B HEATR6 HECW1 HELZ HELZ2 HEPHL1 HERC3 HERC5 HES3 HEXD HEY1 HGF HIC2 HID1 HINT1 HIPK1 HIPK4 HIRIP3 HIVEP1 HIVEP2 HIVEP3 HK1 HK3 HMGB4 HMGCR HMGXB4 HNRNPCL1 HOMER2 HOOK3 HOXA3 HPS3 HPS5 HRNR HS3ST3B1 HS3ST5 HSD17B4 HSD17B7 HSDL1 HSPA12A HSPA6 HTR1D HTR3C HTRA4 HTT HUWE1 HYOU1 IARS2 IDE IDI2 IDO2 IFIT1B IFNA5 IFNG IFRD1 IFT54 IFT88 IGDCC4 IGF1R IGFN1 IGLON5 IGSF3 IKBKE IKZF3 IL10RA IL1RAP IL1RAPL1 IL20RA IL27 IL37 IL7R ING2 INHBC INHBE INPP4A INPP5F INPP5J INSM1 INSR INTS1 INTS3 INVS IQCE IQCJ IQCJ-SCHIP1 IQGAP1 IQSEC3 IQUB IRAG2 IRAK1BP1 IRS1 IRS2 IRS4 ISL1 ISOC1 ITGA10 ITGA11 ITGAE ITGAM ITGAV ITGB3 ITIH1 ITPKA ITPR1 ITPR2 ITPR3 ITPRID1 ITPRIP ITPRIPL1 IWS1 IYD IZUMO1 JAG1 JAG2 JAGN1 JAKMIP1 JARID2 JCAD JMY KALRN KBTBD4 KCNAB1 KCNC3 KCNC4 KCNG4 KCNH2 KCNH8 KCNJ16 KCNK13 KCNMA1 KCNN1 KCNT1 KCNT2 KCP KCTD14 KDELR2 KDM2A KDM3B KDM5B KHK KIAA0586 KIAA1191 KIAA1549 KIAA1671 KIDINS220 KIF14 KIF15 KIF1A KIF21B KIF23 KIF2A KIF5B KIF6 KIF7 KIR2DL1 KIRREL1 KITLG KLC2 KLHL10 KLHL4 KLK3 KLRC3 KLRF1 KMO KMT2A KMT2B KMT2C KMT2D KMT2E KMT5B KNTC1 KPNA3 KPNA4 KPNB1 KPRP KRABD3 KRT23 KRT26 KRT72 KRT73 KRT77 KRT83 KRTAP4-6 KRTAP9-2 KRTAP9-4 KRTAP9-9 KSR2 KYNU L2HGDH L3MBTL2 LAGE3 LAMA2 LAMA3 LAMB1 LARGE1 LATS1 LCOR LCORL LCP1 LCTL LDB3 LEMD3 LEO1 LGALS14 LGALS3 LGALS3BP LHX3 LIFR LIG4 LILRA1 LILRB4 LIMK1 LINGO2 LIPG LMOD1 LNPEP LOX LOXL1 LPAR6 LPO LRAT LRBA LRFN4 LRP1B LRP2 LRPPRC LRRC37B LRRC4 LRRC57 LRRC61 LRRK1 LRRK2 LRRTM3 LRTM3 LST1 LTB4R LTBP1 LTF LUZP1 LVRN LY6G5C LYST MAB21L4 MACF1 MAGEA12 MAGEA6 MAGEB16 MAGED1 MAGI1 MAMDC2 MAMDC4 MAN2A1 MAN2A2 MAN2C1 MAOB MAP1A MAP1B MAP1S MAP3K1 MAP3K12 MAP3K15 MAP3K19 MAP3K4 MAP4K4 MARK1 MARK4 MARVELD3 MASP1 MAST2 MAST3 MAU2 MBD5 MBIP MBNL3 MCCC2 MCF2L2 MCM10 MCM8 MCM9 MCPH1 MDN1 ME3 MED1 MED13L MED14 MED18 MEGF8 MEI1 METTL1 METTL18 METTL22 METTL25B MFAP5 MFSD1 MFSD2A MFSD6L MGA MGAM MIB1 MICA MICAL3 MICALL2 MILR1 MIMS2 MIP MIPEP MKKS MKS1 MLF2 MLKL MLLT10 MLLT6 MLYCD MMEL1 MMGT1 MMP19 MMP2 MMP21 MMP26 MMP27 MMP8 MMS19 MNT MOB3A MOCOS MOGAT3 MOSPD2 MPDZ MPHOSPH9 MPI MPP7 MRE11 MRPL35 MRPL4 MRPS26 MRTO4 MS4A12 MS4A13 MST1 MTA3 MTARC1 MTCL1 MTFMT MTIF3 MTMR11 MTMR4 MTOR MTR MTSS1 MTUS1 MTX1 MUC12 MUC16 MUC17 MUC20 MUC3A MUC4 MUC5AC MUC5B MXRA5 MYBBP1A MYBPC3 MYCBP2 MYCN MYH1 MYH11 MYH3 MYH4 MYH9 MYLK3 MYO15A MYO15B MYO16 MYO1C MYO1E MYO6 MYO7B MYOF MYOM2 MZF1 NAB1 NALCN NARS1 NAT8 NATD1 NAV1 NAV2 NBEAL1 NBEAL2 NBPF10 NBPF19 NCK1 NCKAP1L NDST3 NDST4 NDUFAF4 NDUFAF7 NDUFB5 NDUFS1 NEB NECAB2 NECAP2 NEDD4L NEFL NEFM NEK10 NES NEURL1 NEURL4 NFAT5 NFATC3 NFATC4 NHERF2 NHSL2 NID2 NIM1K NIN NINJ2 NINL NISCH NKIRAS2 NLGN4Y NLRP11 NLRP12 NLRP2 NLRP4 NLRP6 NLRP8 NME9 NMRK2 NOC3L NOD2 NOL11 NOP2 NOS1 NOSTRIN NOTCH4 NOX4 NOXA1 NOXRED1 NPAS2 NPHP3 NPLOC4 NPM1 NPTXR NPY4R NR0B1 NR1D1 NR1H4 NR5A2 NRAP NRBP1 NRCAM NRIP3 NRK NRP1 NRROS NRXN2 NSD2 NSD3 NSL1 NT5C3A NTN1 NUAK2 NUBP1 NUP188 NUP210 NUP88 NUP98 NYAP2 NYNRIN OBSCN OCM ODAD1 OFD1 OGFR OLFM4 OLFML2A OMD OPLAH OPN4 OR10G3 OR10K1 OR12D3 OR1L4 OR1S1 OR1S2 OR2A14 OR2A7 OR2H2 OR2L2 OR2M3 OR2M7 OR2V2 OR3A3 OR4A5 OR4C3 OR4K1 OR4K15 OR4K2 OR4K5 OR4N2 OR4X2 OR52R1 OR5H6 OR7A5 OR7G3 OR8A1 OR8B8 OR9G9 OR9Q1 OR9Q2 OSBPL10 OSMR OTOF OTOG OTOGL OTOL1 OTUB2 OTUD5 OVCH1 OXA1L OXER1 OXTR P3H1 PABPC4L PABPN1L PACRG PACS2 PAF1 PAFAH1B1 PALM3 PAPPA PAPPA2 PARD6G PARG PARP8 PASK PATE3 PATL1 PBRM1 PCARE PCDH1 PCDH11X PCDH19 PCDHA12 PCDHA5 PCDHA6 PCDHA7 PCDHAC1 PCDHB10 PCDHB2 PCDHB4 PCDHB8 PCDHGA2 PCDHGC3 PCGF3 PCK2 PCLO PCM1 PCNT PCNX2 PCOLCE PCSK1 PCSK5 PCYT1B PDCD7 PDE10A PDE4DIP PDE5A PDE6B PDE8B PDE9A PDGFRB PDK4 PDLIM1 PDPR PER2 PEX5 PFKL PFN2 PGAM4 PGAP1 PGGT1B PGM2L1 PHF24 PHF3 PIANP PIF1 PIGO PIGR PIK3CA PIK3CD PIK3CG PIP4P1 PIP5K1C PITPNM2 PIWIL4 PKD1L1 PKD1L2 PKHD1 PKHD1L1 PKP2 PKP4 PLAG1 PLCB1 PLCB3 PLCB4 PLCG1 PLCG2 PLD2 PLD5 PLEKHG1 PLEKHG3 PLEKHH2 PLET1 PLP1 PLPP4 PLPPR5 PLXNA1 PLXNA2 PLXNA4 PLXND1 PM20D1 PML PNCK PNISR PNLIPRP1 PNO1 POGLUT3 POGZ POLQ POLR1B POLR1F POLR2B POLR3D POTEH POTEM POU3F3 PPARGC1A PPARGC1B PPEF2 PPIL2 PPM1B PPP1R13B PPP1R1A PPP1R2 PPP1R2B PPP1R3E PPP1R9A PPP2R1A PPP2R2C PPRC1 PRAMEF1 PRAMEF10 PRAMEF11 PRAMEF18 PRDM1 PRDM14 PRDM15 PRDM4 PRG4 PRKAG2 PRKDC PRKX PRMT3 PROS1 PRPF19 PRPF31 PRPF4 PRPH PRR12 PRR27 PRRC2C PRSS56 PSG2 PSMD2 PSMD5 PSME4 PTBP1 PTBP3 PTCH1 PTH2R PTK7 PTPN13 PTPN7 PTPRB PTPRF PTPRJ PTPRO PTPRS PUDP QKI R3HCC1L R3HDML RAB19 RAB3GAP2 RABGGTA RABL6 RAD51AP1 RAE1 RAI1 RAI14 RAMP1 RAPGEF1 RAPGEF2 RAPH1 RASA1 RASGRF2 RB1CC1 RBAK RBM25 RBM33 RBMXL3 RBP1 RBP3 RC3H2 RCOR2 RCSD1 RDH12 RECK RELCH REPS2 RFC1 RFC5 RFLNA RFPL3 RFPL4AL1 RFTN2 RFX3 RFX7 RGL2 RGL3 RGS22 RGS3 RGS8 RHBDD1 RHBDL1 RHOBTB1 RHOF RICTOR RIF1 RIMS1 RIMS2 RINL RIOX2 RIPOR2 RIPOR3 RLIM RNF123 RNF148 RNF168 RNF20 RNF39 RNF8 RNGTT ROBO1 ROM1 ROS1 RP1 RP2 RPA4 RPH3A RPL34 RPN1 RPP14 RPRD2 RPRM RPS19 RPS23 RPS6KA2 RPS6KA4 RPS6KA5 RPSA RREB1 RRP9 RSF1 RSPH10B RTL3 RTL5 RTP2 RUNDC1 RUNX1 RUNX2 RYR2 SALL1 SALL3 SALL4 SAMD9 SART1 SASH1 SBK1 SCARB1 SCARF1 SCG2 SCMH1 SCN1B SCN9A SCNN1B SCRIB SCUBE2 SDK1 SEC16A SEC23IP SECISBP2 SEL1L2 SELENBP1 SEMA3A SEMA3D SEMA6B SEMG1 SEPTIN1 SEPTIN8 SERP2 SERPINB4 SERPING1 SETD1A SETD2 SETD5 SETX SF3B1 SF3B2 SFRP4 SFXN4 SGCZ SGO2 SGSM3 SH3BGRL3 SH3PXD2A SHCBP1L SHOX2 SHROOM2 SHTN1 SIAH3 SIDT2 SIM1 SIN3B SIPA1L1 SIRT2 SIRT4 SKA3 SLAMF6 SLC10A6 SLC11A1 SLC12A3 SLC12A4 SLC13A1 SLC14A1 SLC1A7 SLC22A12 SLC22A16 SLC23A2 SLC25A14 SLC25A46 SLC26A4 SLC26A9 SLC27A1 SLC2A10 SLC30A10 SLC35B3 SLC35G3 SLC35G6 SLC38A10 SLC38A6 SLC39A4 SLC39A6 SLC41A3 SLC44A1 SLC48A1 SLC49A3 SLC4A8 SLC5A4 SLC60A1 SLC6A13 SLC6A14 SLC6A18 SLC7A2 SLC7A4 SLC8A3 SLC9A1 SLFN11 SLFN5 SLIT2 SLITRK1 SLITRK6 SMARCA4 SMARCA5 SMC1A SMC1B SMC3 SMC6 SMG1 SMLR1 SMO SMPD2 SMTNL2 SMURF2 SMYD2 SMYD4 SND1 SNF8 SNRNP200 SNRNP48 SNW1 SNX2 SNX31 SNX32 SOAT1 SOAT2 SORBS1 SORD SORL1 SOX4 SP100 SP3 SP9 SPAG17 SPANXN2 SPATA25 SPATA31A6 SPATA31E1 SPATA31F1 SPATS2L SPEN SPHK1 SPINK6 SPNS1 SPON2 SPP1 SPPL2B SPRED3 SPTAN1 SPTBN2 SPTBN4 SPTBN5 SRBD1 SRCIN1 SRD5A2 SRGAP1 SRP14 SRP9 SRPK2 SRPRA SRPX2 SRRM2 ST3GAL6 STAB1 STAG3 STARD9 STK10 STK17B STOML3 STRAP STS STX2 STX4 SUFU SUGP1 SUGP2 SULT1A1 SUN1 SUOX SUV39H1 SV2A SVEP1 SYN3 SYNE1 SYNJ2 SYNPO2 SYT10 SYT16 SZT2 TAAR1 TAF1L TAGLN3 TANC1 TANC2 TAOK2 TAOK3 TAPT1 TAS2R10 TASL TATDN3 TBC1D23 TBC1D8 TBC1D8B TBC1D9B TBCD TBR1 TBX2 TBX21 TBX22 TBX4 TBXT TCEA3 TCERG1 TCF20 TCF7L1 TCHH TCHHL1 TCHP TCP11L1 TCTN3 TDRD15 TDRD6 TDRD9 TDRKH TECRL TECTA TEK TEKTL1 TELO2 TENM1 TENM2 TENM3 TENM4 TERF2 TERF2IP TERT TEX14 TEX19 TEX2 TEX30 TFAP2C TFAP4 TFB1M TFF2 TG TGFA TGM2 THBS4 THRB THSD1 TICRR TIPE3 TIRAP TKTL2 TLE3 TLR4 TLR6 TLR8 TM2D1 TM9SF3 TMBIM6 TMC2 TMC7 TMCC1 TMCO1 TMCO2 TMEM106C TMEM120A TMEM121B TMEM132A TMEM132E TMEM150C TMEM201 TMEM210 TMEM240 TMEM60 TMEM80 TMEM87A TMEM87B TMEM94 TMIE TMPRSS11F TMPRSS15 TNC TNFAIP8 TNFRSF19 TNKS TNN TNPO3 TOM1L1 TONSL TOPBP1 TP53 TP63 TPH1 TPRN TPTE TRA2A TRABD2A TRAF1 TRAFD1 TRAIP TRERF1 TRIM10 TRIM15 TRIM17 TRIM2 TRIM21 TRIM28 TRIM36 TRIM41 TRIM55 TRIM65 TRIM66 TRIP10 TRO TRPC7 TRPM4 TRPM5 TRPM6 TRPV2 TRPV5 TSC1 TSC2 TSPYL2 TSSK3 TSTD2 TTBK2 TTC21B TTC22 TTC28 TTC38 TTC39A TTC7B TTI1 TTI2 TTK TTLL12 TTN TUBA4A TUBGCP3 TUSC3 TWF1 TXK TXNDC2 TXNRD2 TYK2 TYMP TYRP1 U2AF2 UBA1 UBA7 UBASH3A UBE2G2 UBE3C UBE4A UBQLN4 UBR2 UCHL3 UCP1 UFSP1 UGT1A9 UHRF2 ULBP3 UNC13B UNC93B1 URB1 USB1 USH2A USHBP1 USP16 USP19 USP2 USP24 USP25 USP28 USP34 USP40 USP42 USP54 USP8 UTP20 UTRN VCAN VCPIP1 VEGFA VGLL1 VNN1 VPS13B VPS13D VPS18 VPS35 VPS37A VPS50 VRK3 VSIG10 VSX2 VWDE WAC WAPL WASHC2A WASHC4 WASHC5 WDR36 WDR37 WDR5 WDR55 WDR64 WDR75 WDR86 WDR97 WFDC3 WNK2 WNT2 WRNIP1 WSB1 WSCD2 XIRP1 XIRP2 XPC XPNPEP2 XPO7 XPOT XRCC5 XYLB XYLT1 YY1 ZBED1 ZBED11 ZBED4 ZBTB10 ZBTB17 ZBTB40 ZC3H18 ZC3H4 ZC3HAV1 ZC3HC1 ZDBF2 ZDHHC21 ZDHHC9 ZFC3H1 ZFHX3 ZFP28 ZFP37 ZFR2 ZIC1 ZIC5 ZIK1 ZIM3 ZKSCAN3 ZMIZ1 ZNF106 ZNF112 ZNF132 ZNF165 ZNF184 ZNF208 ZNF212 ZNF214 ZNF22 ZNF225 ZNF260 ZNF287 ZNF3 ZNF304 ZNF322 ZNF33B ZNF343 ZNF407 ZNF408 ZNF418 ZNF432 ZNF44 ZNF443 ZNF462 ZNF469 ZNF488 ZNF503 ZNF518B ZNF527 ZNF530 ZNF560 ZNF568 ZNF573 ZNF575 ZNF585A ZNF585B ZNF587 ZNF609 ZNF624 ZNF626 ZNF648 ZNF649 ZNF658 ZNF667 ZNF674 ZNF676 ZNF683 ZNF684 ZNF700 ZNF701 ZNF711 ZNF74 ZNF77 ZNF774 ZNF778 ZNF780B ZNF786 ZNF79 ZNF791 ZNF792 ZNF827 ZNF836 ZNF853 ZRANB3 ZRSR2 ZSCAN16 ZSCAN22 ZSWIM4 ZSWIM6 ZSWIM8 ZXDA ZZEF1 ZZZ3
Column: Table_1.XLSX-Somatic_SNVs-Gene_ensGene
Caption: to determine the somatic and germline mutations via the Genome Analysis Tool Kit (GATK; **Supplementary Table 1**)  Click here for additional data file

Paper: PMC7930499 (part 2 of 2)
